Paper: PMC6376795
Source: Rummagene, which extracts columns of genes from supplementary tables. Genes are given as human symbols even where the study used another organism, and not in the table's order.

Column: 12935_2019_Article_754.nxml--Gene
Caption: frozen tumor tissues and matched peripheral blood samples were subjected to WES (n = 1**2**)  Characteristics of variants identified by whole exome sequencing of TCR-related genes in 12 AITL samplesRHOAZAP70CARD11CD28FYNLCKPIK3CAITKKRASPIK3R1VAV1AKT1
Genes (12): CARD11, ITK, KRAS, RHOA, PIK3R1, ZAP70, PIK3CA, CD28, VAV1, FYN, LCK, AKT1
